Paper: PMC4843710
Gene lists read by software from the paper's tables and supplementary files (Rummagene). Names were converted to human gene symbols, whatever the organism studied; row order is not kept.

Column: crt-2015-093.nxml--Variable
Caption: 1.58 to 6.68; p=0.001 and OS (HR, 4.47; 95% CI, 1.52 to 13.18; p=0.007) (**Table 3**)  High expression of molecular markers and univariate Cox regression analysis of disease-free survival and overall survival in adenoid cystic carcinomaHRbFGFc-kitFGFR2FGFR3MYBPDGFR-betaVEGFKi-67
Genes (6): FGFR2 FGFR3 HR MYB PDGFRB VEGFA
